Source: Rummagene, which extracts columns of genes from supplementary tables. Genes are given as human symbols even where the study used another organism, and not in the table's order.

Genes (7): METTL3, WTAP, METTL16, CBLL1, RBM15B, RBM15, ZC3H13
Column: fgene-13-1072948.nxml--Gene; fgene-13-1072948.nxml--Ensembl
Caption: a housekeeping gene, and the primer sequences used in this process are shown in **Table 2**  Primer pairs used in the real-time PCRMETTL16FTOCBLL1YTHDF2RPS18

Genes (7): YTHDC1, HNRNPC, YTHDF1, YTHDF2, FTO, YTHDC2, YTHDF3
Column: fgene-13-1072948.nxml--Gene_1; fgene-13-1072948.nxml--Ensembl_1
Caption: a housekeeping gene, and the primer sequences used in this process are shown in **Table 2**  Primer pairs used in the real-time PCRMETTL16FTOCBLL1YTHDF2RPS18

Genes (5): CBLL1, FTO, METTL16, YTHDF2, RPS18
Column: fgene-13-1072948.nxml--Genes
Caption: a housekeeping gene, and the primer sequences used in this process are shown in **Table 2**  Primer pairs used in the real-time PCRMETTL16FTOCBLL1YTHDF2RPS18

Paper: PMC9852729
